Gene lists read by software from the paper's tables and supplementary files (Rummagene). Names were converted to human gene symbols, whatever the organism studied; row order is not kept.

Genes (6): CASR ADCY7 BDKRB2 CXCL12 LPAR5 KNG1
Column: ol-20-02-1573.nxml--Gene
Caption: demonstrated by a Venn diagram: CXCL12, BDKRB2, ADCY7, CASR, KNG1 and LPAR5 (Fig. 5A; **Table I**)  Hub genes identified from the Maximal Clique Centrality and Maximum Neighborhood Component methods using Venn diagramADCY7LPAR5CXCL12BDKRB2CASRKNG1

Genes (963): COL5A3 CDC50B G6PC1 NCAPG ADORA3 CAV1 EMP3 CHP2 SLC5A12 PCP4 FYB1 CNTN1 TMEM125 PALM CSF1R TFCP2L1 ANGPT2 FPR3 KCNK3 PIPOX TRPV2 ST3GAL6 CD40 GPC3 APOBEC3G HLA-DPB1 INSYN1 CD2 SEL1L3 COL4A6 FGF1 PLAU PLOD2 RGN PARM1 BSPRY GP2 SLC29A4 PGBD5 NETO2 MOXD1 DOCK2 GPC5 TMEM140 ALB ESRP1 TRIM9 GCGR ECHS1 HAO2 BIRC3 TMPRSS4 SLC7A13 NR0B2 FYB2 BTBD16 SORCS1 VIM ACADM PLXDC1 PNMA8A PHYH NPHS2 IL10RA PTPRO HLA-DQA1 CXCL9 TBC1D10C HLA-DQB2 IGSF11 GLRX5 ALDH8A1 CLDN8 FAM171A1 SCD F12 GJB1 SLC17A2 MUC15 EPCAM CYP17A1 TMPRSS2 SIRPA AZGP1 DPT BTN3A1 SLFN13 HCLS1 GC SLC30A2 TYRO3 SIPA1L2 GK KIT NR1I3 ITGB2 IL2RB TGFBR3 SLC22A13 CCBE1 S100A10 RAP1GAP CCND1 ATP6V0A4 LY86 HLA-B ARNT2 RAB42 ATP12A ADA LAPTM5 IGFBP3 HEPACAM2 TYRP1 SLC2A1 PBX1 SLC41A2 ACOT12 ITLN1 SLC16A7 SUSD4 ICAM1 EIF1B CYBB NOL3 CXCR4 VEGFA CDK18 SELENBP1 HLA-DRA SPINK13 TPD52L1 BTK APOM DDN CCN2 LUM CMTM4 PFKP COL4A1 HAPLN1 ADH6 ADGRF1 DIO1 ASB9 LRRC19 PGGHG FMO1 CLDN10 REEP6 WT1 TMEM45B GLOD5 ACAT1 CAVIN3 MSC BNIP3 H2BC12 SERPINA5 QRFPR BBOX1 SLC47A2 ACSM2A SLC38A1 NPHS1 HSF4 SH2B3 PMEPA1 ARSF HSD11B2 PLXND1 CTHRC1 TCEAL2 TPSAB1 ATP6V0D2 CDH5 CCL28 KCNJ1 MOGAT1 KLHL6 FCGR2A UGT3A1 OAT PHYHD1 P2RX7 CASR TFAP2B MAL2 ERO1A NELL1 SLC25A33 GAS1 ITGA4 GALM PSMB10 C7 LGI4 SPINK1 UQCRFS1 HPCAL1 SEZ6L2 DDB2 SUSD3 VCAN GRHL2 ASS1 DOC2A SLC28A2 C16orf89 IRX3 GRHPR PAK6 FMO5 RAC2 EGF KCNE1 TMEM61 MT1E C19orf33 ADM SAP30 NAP1L2 GAS2L3 RASSF10 DNAJC12 SLC43A3 FABP1 CDCA2 APOC1 NMB APOO ECRG4 APCDD1L IFI27 CA2 BMP7 AIF1L FOXJ3 MRO OVOL2 FBLN5 SLC4A11 HSPA2 HIBCH AIM2 SLC22A6 IYD SLC4A9 SFRP1 CDCA7L APOH CD84 UHRF1 GPM6B HACL1 FUT3 SLC22A7 CD300LF MS4A6A KISS1R FABP5 MT1M CDH3 LAMA4 CLCN5 PLCXD3 IL17RB ENPP3 CA9 HEY1 ANO5 TYMP MLKL DIRAS3 ENPP6 ESRRG CDH6 RHCG QDPR PTPN13 CTDSPL PTGS1 TEX11 KLK6 BSND AK3 NKG7 ATP6V1B1 APOB SUCNR1 ABCG1 AHNAK2 SOST PVALB SSPN PLAT SLC7A8 TRNP1 PRELID2 NOX4 PRR15L GMFG RAB37 IL32 CA10 PRF1 NKIRAS1 STK33 MELK DIPK2B SERPINA1 ALDH6A1 TAP1 ETNK2 TNFSF13B ZDHHC2 TUBAL3 EPN3 SLC44A4 PACRG SVOPL PTH1R BDKRB2 LAD1 SLC25A10 ANGPTL2 HSD3B7 PLA2R1 MTCP1 PRLR FABP7 MT1X F3 EHD2 ARL4D PLA2G4F SLC39A5 CCND2 EPB41L5 BMPR1B CDKN1C TNFSF9 CALHM6 ISG20 ALDOB ERBB4 SHISA3 HS6ST2 IFI44L SEMA5B RGS5 TST LMNB1 C3 NDNF PLPP4 CDH13 BTN3A2 DACH1 FOLR1 CD163 LYZ TLCD3A MCOLN3 SUCLG2 KRABD3 MME COL4A2 PAPPA CHDH SHMT2 SUSD2 CRYAA PROC TSPAN1 PROZ APEH ERP27 MUC13 VTCN1 CRYL1 SLC12A3 DNASE1 CCL5 COL1A1 TREM2 SCGN GRAMD4 BHMT SLC22A12 ALDH1B1 MYEOV AUH CDH4 EGLN3 TOX3 MYO1G BPHL ST8SIA4 FAM169A FXYD4 FGF9 PCCB POU5F1B ERMP1 HK2 CST7 DEPP1 P2RY8 TLR7 GRB14 APLN MTTP STC2 GSTO2 FCAMR DNER SLC7A7 PGF CD27 ABAT CAV2 SLC13A1 GGH SLCO2B1 DDIT4 C1orf116 PLCL1 MYL3 GBP2 NEK6 KL CLEC14A MS4A7 GATA3 TMSB10 ATP6V1G3 MAN1C1 PLPPR1 SORD UPP2 KCNJ13 GPHN NTNG1 COL5A2 SLC17A4 C1QB AFAP1L1 HPD DNASE1L3 GZMA SHROOM3 CD1D RIMKLA CORO1A PYCARD DMRT2 HMGCS2 SPARC ANLN MFNG BEX1 SPAG4 SFXN2 ANGPTL3 EMCN TMC4 ADAMDEC1 DCXR IDO1 ADGRE2 KCNJ2 TOP2A CD247 HLA-DPA1 OLFML2A KANK4 RNF43 CEMIP2 COL8A1 HMOX1 CRHBP PLCD4 KNG1 HLA-E MT1H RNF150 CD3D VWF LIPH HILPDA AQP11 FBXO2 TMEM44 GAL3ST1 LGALS1 FSTL3 FSCN1 GABARAPL1 FECH SLC22A8 FLRT3 AP1M2 NKAIN4 LHPP MAL NCKAP1L RUNX3 CHODL TCF4 ABCA1 GPR4 C1orf162 ATP6V0E2 CXCL12 PRIMA1 PNMA2 FBXL16 PCK1 IRX1 COL23A1 SLC23A1 METTL26 SLC5A2 CHRDL1 PROCR ADH1C SLC12A1 SLC17A1 TMCC1 KLK1 SDS RBP4 MRAP2 PLEK ADHFE1 DPEP1 DYSF SLC16A10 POFUT4 TSPAN33 CD74 ERVMER34-1 ANGPTL4 ENOX1 ALDH1A2 EMX1 ACSM3 IL4I1 SERPINE1 RASL11B ENPP1 FLT1 PROM2 FCER1G TMEM45A ENPP2 FAM3B ARHGAP9 CPNE6 PPARGC1A MARVELD3 HOGA1 SUCLG1 TRIB3 LDHA GJA1 PTGDS RPS6KA6 PECAM1 COXFA4L2 HOXA4 PDE1A SCNN1A BCKDHB GPD1L COXFA4 COL4A3 CYP8B1 CHST15 PHLDA3 PCDH9 VWCE CXCL10 ACSF2 NEDD4L CASP1 ERGIC1 QPRT CD300A PTPRD PLXNB1 ARHGDIB GBP4 DAO ENO2 GCAT DIRAS2 HLA-DMA ACOX2 GZMH SCG2 COX4I2 SLC4A1 CNGA1 SRARP ABCC3 COL4A4 PROM1 CLSTN2 OLFML2B ATP1A1 PLVAP PNCK GDPD3 PCLAF PPFIA4 HLX LAG3 SLC27A2 IRX2 RHBDF2 ACOT11 SLC2A3 SLC25A25 ENTPD1 RHOBTB3 PLIN2 PLLP PTHLH KLHL13 SPTBN2 PALS1 GJC1 GMPR TYMS SCG5 PLK2 ALOX5 L2HGDH ACADSB CHGB PSMB9 LPAR5 SLIT2 TRIM2 PPP1R13L ACAA1 OSMR PPP1R3C LOX SEMA6D PDGFD UQCRC1 AGXT PFN2 CCL18 CP OXCT1 C1QA SERPINA4 COBLL1 CLIC5 SHISA2 S100A2 PSAT1 CHSY3 CEP55 NAPSA PRODH2 SCN4B PCDH17 DNMT3L CYP1B1 FOLR3 FMO4 MYOF SLC25A5 FN1 CD70 NUPR1 ASPM BHLHE41 ZNF395 MAOA PPM1H DDC CYFIP2 KLHL3 SLC16A5 FREM1 MT1F C5 SLC5A11 NPNT FAM167A SLC26A7 CYP27B1 MARCKS HADH ANXA4 PHGDH RTP4 HAVCR1 DPYS BEX4 ANXA3 DEFB1 ANGPTL1 IFI16 RHBG AGXT2 PFKFB4 DIAPH2 HSPB8 HLA-F CYP4A11 CLDN16 TNFRSF1B EFHD1 NUSAP1 ITGA5 ACSM2B DUSP26 AFM TUBB2B TGFA CYP2J2 WDR72 LRRC2 HLA-DRB4 PDE10A GPD1 TM7SF2 SLC7A9 ANO4 EPCIP GBP1 SPOCK1 IL20RB GNLY PABPC4L ADAP2 PGAM2 GABRD CALB1 GZMK LY96 TNFAIP6 IKBIP ASAP3 ABCB1 FAM151A RAB25 CD96 NQO2 CTSS CAND2 NPTX2 HRG TNFRSF4 DHDH MALL SLC1A4 PTGER1 DUSP9 CCL20 GBP5 SLC6A3 FKBP10 UMOD FXYD5 MARVELD2 CD53 MT1G PEPD LAMC1 LSP1 ADCY7 TENT5B INPP5J EDN1 ALDOC PDK1 TNFRSF14 C5orf46 HIGD1A SCIN SPMIP6 TMEM174 CTH PIGR APBB1IP TNNT2 C3orf52 CAPS SLC13A3 PLEKHO1 CHL1 ARG2 MYH10 TGFBI SPI1 PRRG2 GLDC CYP4F3 PANK1 VASH1 WNK4 SOX11 FBP1 SLC34A1 LST1 SLC6A8 GGT6 GIMAP4 TSPAN8 PRR15 TRIM63 LPCAT1 CTXN3 SLC26A4 DCN TLR3 MYOZ1 DTL ITGAL PAQR5 RERGL LGALS9 PLA1A SLC15A4 TRPM6 ANK2 C1QC PHKA2 SH3GL2 SCNN1G CFAP96 IRF6 LYPD6B CLDN19 JAG2 ACO1 CD36 ACLY MPP7 APOLD1 RNASE6 LHFPL2 SULT1C2 DUSP1 PYGL CSPG4 CD37 FOXC1 ANO1 PCK2 KCNE4 HSPA6 CPE VDR STMN3 SCNN1B CGN RALYL FAP PLG SLC23A3 TBC1D24 GZMB CYP24A1 CKMT2 TNNC1 KCNJ15 AQP2 RASD1 NLGN1 PLA2G7 TJP3 ARHGAP22 MCAM RNASET2 PXDN BEX2 COLEC11 HLA-G GSTM3 TMEM213 KCNJ10 CNDP1 NR3C2 PC ACP3 CD8A OGDHL ATP6V1C2 LINGO2 PRAP1 HOXB8 TYROBP NNMT XPNPEP2 MUC1 AXL IL13RA2 LCP1 PLOD3 HPGD GIT2 SLC16A9 SLC15A3 CLCNKB GABRA2 SMIM43 ZMYND12 SLC60A1 FTCD VAV1 BARX2 TIMP1 APOBEC3C TRIM22 TCIM G0S2 ALDH4A1 SLC1A3 GLYAT STAMBPL1 RGS1 SOSTDC1 AOX1 TCF21 HES4 MIOX RDH12 AGMAT ANXA9 PAG1 PPP1R1A UCHL1 CD52 DCDC2 SDSL SPATA17 HLA-DMB IGFBP2 AKR7A3 HLA-DQB1 ESM1 GPT2 FOXI1 COCH CA4 ARMH4 LDHD EPHX2 INHBB SCARB1 PARVG EOMES EYA4 MPPED2
Column: Supplementary_Data3.xlsx-ALL-Table_SII_The_identification_of_robust_DEGs_by_RRA_method
Caption: comprehensive list of up- and downregulated DEGs used for further analysis is presented in **Table SII**  Supporting Data

Genes (350): CHST15 TYMP NPHS1 CDH5 SCN4B TNNT2 FCER1G SIRPA NCKAP1L CXCL9 EGF GBP1 ATP6V0D2 COL1A1 TNFRSF1B HLA-DPB1 CCL20 SCNN1G ALOX5 GPC5 GCGR CD52 GNLY ALDH6A1 ERBB4 HLA-DRA SLC12A1 FBLN5 PECAM1 PLAU RGS1 PCCB DOCK2 AP1M2 FOLR3 HLA-DMB TYMS TREM2 VDR ATP6V1G3 COXFA4 CHSY3 RNASET2 COL4A2 TUBAL3 LGALS1 HLA-DQB1 AIM2 ADORA3 HAO2 HOXA4 PIGR TFAP2B HLA-E CCND2 TRIM22 PHGDH BTK GALM SLC15A4 QRFPR CD27 ACOT12 IDO1 FABP5 PFKP CD300A OAT SLC12A3 PLOD2 CXCR4 ADH6 NNMT ACAA1 GDPD3 G6PC1 RAB37 CYBB HADH LUM ARHGAP9 SLC5A12 SH2B3 CDH6 PRF1 CAV1 CLDN8 SPTBN2 TST ALDH4A1 ALB PDE10A ACAT1 CD247 COL4A6 KLHL13 MELK PSAT1 NEDD4L ACLY CYFIP2 DUSP9 COL5A2 LPCAT1 SERPINA5 LPAR5 AGXT C1QB IGFBP3 CSF1R COX4I2 PIPOX CD1D PYCARD LCP1 APOM CTH ARHGAP22 IFI27 GCAT C1QA GABRA2 BCKDHB PTGER1 FBXO2 RAB42 C3 CD163 CDH13 KIT ST3GAL6 VAV1 VWF CCL5 PRLR PLG CALB1 ANGPTL4 S100A10 GLDC TNFSF13B GBP2 HLA-DPA1 DTL ACOX2 CXCL10 CXCL12 SCG2 LAMC1 ENPP6 GGH GATA3 TPD52L1 NMB TLR3 C7 TRIM63 COL4A4 ABCG1 CHGB HLA-G CP GIT2 HACL1 PC CSPG4 FPR3 CYP1B1 KCNJ1 CDKN1C LYZ GP2 AUH EPHX2 ASS1 LY86 PHKA2 SUCLG2 BMPR1B CHRDL1 MYL3 MOGAT1 F3 IL4I1 GBP5 HK2 SUCNR1 HOGA1 CD40 TAP1 TLR7 QPRT FBXL16 COL23A1 ITGAL MUC1 VEGFA SEMA6D CLCNKB ACO1 PSMB9 IRF6 SCNN1A SH3GL2 PBX1 SDSL CDH4 EDN1 GSTO2 ACADSB UHRF1 PGF MUC13 TIMP1 GPR4 ENO2 SHMT2 NLGN1 SPARC PTGS1 FOLR1 KLHL3 FABP1 APOC1 TOP2A COL5A3 ENPP3 CD36 PTHLH STC2 NUSAP1 SERPINA1 VCAN CCN2 TYROBP ABAT FGF1 GPT2 UPP2 ADM XPNPEP2 COL4A1 RAC2 ACP3 ICAM1 HLA-DQB2 CTSS HMGCS2 KCNJ10 PROC AK3 CASR ENPP1 BNIP3 LY96 PGAM2 UQCRFS1 RUNX3 FN1 PSMB10 IFI16 CD3D LYPD6B LHPP DDC EYA4 HCLS1 HLA-DQA1 HLA-B ECHS1 APOB ADH1C GZMA GPC3 G0S2 VIM MTTP FBP1 ESRP1 SEMA5B APLN TRIM2 CYP8B1 INHBB AOX1 BMP7 CD8A ITGA4 ATP6V0E2 ASPM ADCY7 GRHPR CLDN19 CD2 CLDN10 C1QC FECH MARVELD2 KNG1 TGFBI PTGDS SLC27A2 ATP6V0A4 PDGFD GBP4 ALDH1B1 CYP27B1 CASP1 ACADM SCNN1B H2BC12 FXYD4 DPT LAPTM5 SERPINA4 PCK1 ATP6V1C2 DACH1 LDHA CYP2J2 MT1G TNFAIP6 COL4A3 SLIT2 HRG PDE1A BTN3A2 SERPINE1 ANK2 DCXR ISG20 ASB9 FYB1 HS6ST2 COL8A1 ABCA1 HSPA2 APBB1IP PTPRD PLA2G7 BDKRB2 RDH12 CD53 ITGB2 ENTPD1 HLA-DMA CYP4A11 FGF9 CEP55 CCL28
Column: Supplementary_Data5.xlsx-Sheet1-Table_SIV_KEGG_pathway_enrichment_analysis_of_each_module; Supplementary_Data6.xlsx-string_interactions-Table_SV_The_results_of_whole_PPI_network_for_Figure_4A
Caption: ≥0.90, which included 1,154 edges and 429 nodes (205 up- and 224 downregulated genes; **Table SIV**)  Supporting Data

Genes (346): SERPINA1 OXCT1 ARG2 KCNJ1 SPI1 CD247 IGFBP3 AIM2 HLA-DQB2 SCNN1G SERPINE1 UQCRC1 ATP6V0A4 GZMA PTPRO GCGR TREM2 APOB TGFA F12 NCKAP1L CLDN19 SCNN1B PLOD2 CYP2J2 BSND ITGB2 HLA-E TAP1 CDH3 XPNPEP2 ENPP1 PROC LPAR5 SLC2A3 PGAM2 GSTM3 CYBB TRIM9 CYFIP2 LAMA4 PANK1 PSMB9 EGLN3 PCCB TUBB2B IL2RB CXCL9 DDC SCN4B LYZ PSMB10 CCN2 PRODH2 SLC22A12 GC CP H2BC12 EYA4 GALM KCNJ2 LAG3 TRIM22 HIBCH PHYH LPCAT1 SCNN1A ALDH1A2 SCG2 TNFAIP6 PCK2 SHMT2 ANLN GPR4 EGF COL5A2 OAT GZMK AGXT HSPA6 ASB9 HSD3B7 CLDN10 ATP6V1C2 ALDH6A1 SDS PECAM1 FLRT3 FN1 AK3 PFKP CD52 TNFRSF1B MAOA PPARGC1A QRFPR C3 TRIB3 HK2 RAB37 KNG1 ACAA1 RAB25 CAV1 UQCRFS1 S100A10 FUT3 TOP2A DDB2 CD53 ARHGDIB IRF6 CLDN16 GPD1 FLT1 FOLR1 PLXND1 MT1H SUCLG1 ACOX2 ATP6V0D2 TIMP1 ADM NEDD4L PFN2 APBB1IP BHMT TYMS TNFSF13B CCL20 BBOX1 GPD1L NTNG1 HLA-DMB PTGS1 RAB42 MUC15 ENPP2 HLA-DPB1 APLN BMP7 AGXT2 CD8A HLA-B BDKRB2 PYCARD MYH10 ABCC3 CD70 SPARC PVALB LMNB1 ALDOB BIRC3 EPB41L5 CTH DAO COL4A1 PIGR SORD SLC27A2 FABP5 KLK1 PC VAV1 COL4A3 SH3GL2 FSTL3 FGF9 COL23A1 COL4A6 ASPM FCGR2A CSF1R RGS1 CDH6 ITGA4 CXCL12 DTL ANGPT2 IL10RA CTSS PYGL PLOD3 PIPOX PTH1R ABAT COL5A3 TLR3 HLA-DPA1 TYMP C1QC ACADM HMOX1 HMGCS2 ATP12A GMPR HACL1 TNNC1 ACAT1 PPFIA4 GGH ENTPD1 PGF DCN COL8A1 SUCNR1 NOX4 ACLY STC2 LY96 CD300A FPR3 AXL CEP55 BTN3A1 FABP1 TRIM63 MYOF GNLY CXCR4 HLA-F GPC3 CASR QPRT HLA-DQB1 LDHD ATP6V1B1 FBXL16 PROCR NMB PAG1 CHGB FCER1G C5 GZMB CD3D PHGDH GPC5 GRHPR HLA-G ALDOC SAP30 ACOT12 ALDH1B1 LGALS1 HPD BCKDHB COL4A2 ATP6V1G3 CYP27B1 GBP1 NR3C2 SCARB1 SOSTDC1 GABARAPL1 KIT GPHN KISS1R CCND1 NPHS2 ADORA3 CYP4A11 DNMT3L LOX FTCD ENPP6 CYP4F3 PLPP4 MUC1 ASS1 PLG GBP2 PLA2G7 MELK CSPG4 GLDC TYROBP HLA-DMA ALB SIRPA APOH FBXO2 HOGA1 DOCK2 PLAT SLC15A4 CCL28 ITGAL PTGER1 CCND2 ECHS1 FSCN1 ATP1A1 CDH13 PLAU HLA-DQA1 HRG CAV2 ITGA5 EPHX2 HLA-DRA LUM MARVELD3 GBP5 LAMC1 KLHL3 CHSY3 GK AP1M2 ANK2 GZMH ERBB4 IDO1 NCAPG PLIN2 C1QB ACP3 TGFBR3 GBP4 WNK4 AOX1 COL1A1 ADCY7 CYP24A1 TNNT2 PCK1 VCAN CHRDL1 CDH5 ICAM1 CXCL10 DUSP1 SEMA6D RPS6KA6 TRIM2 GP2 EDN1 VWF CNDP1 CD74 G6PC1 ISG20 MYL3 RAC2 PCLAF
Column: Supplementary_Data5.xlsx-Sheet1-Unnamed_2; Supplementary_Data6.xlsx-string_interactions-Unnamed_1
Caption: ≥0.90, which included 1,154 edges and 429 nodes (205 up- and 224 downregulated genes; **Table SIV**)  Supporting Data

Paper: PMC7377202
